Paper: PMC12250412
Gene lists read by software from the paper's tables and supplementary files (Rummagene). Names were converted to human gene symbols, whatever the organism studied; row order is not kept.

Column: ijms-26-06137.nxml-Table_2-Protein_b
Genes (14): BID, CAMK4, CD14, CD164, CD86, CTF1, CXCL9, EPHA1, FAM3C, FCRL5, GHR, KITLG, LEP, TNFRSF11B

Column: ijms-26-06137.nxml-Table_4-Protein_b
Genes (9): CXCL10, EPHB3, FZD9, IL36B, KLB, MMP7, PTPRC, S100A9, TNFSF11

Column: ijms-26-06137.nxml-Table_6-Protein_b
Genes (15): ANG, BCHE, BID, CA2, CLMP, EPHB1, IL17F, MSR1, PSPN, SEMA3C, SLAMF1, SLAMF6, TFPI, TNFSF11, TNFSF13B

Column: ijms-26-06137.nxml-Table_7-Protein_a
Genes (7): CD36, CD80, ICAM1, IGFBP5, LEP, MFGE8, MMP10

Column: ijms-26-06137.nxml-Table_8-Protein_a
Genes (11): CD14, CD4, CLMP, KLB, LCN2, PRL, RETN, SEMA3C, SLAMF1, TFPI, VNN1
